Paper: PMC8527727
Source: Rummagene, which extracts columns of genes from supplementary tables. Genes are given as human symbols even where the study used another organism, and not in the table's order.

Column: 12864_2021_8060_MOESM1_ESM.docx-0-Gene_symbol
Caption: The top 5 DEGs in Belclare compared to Suffolk are shown in Supplementary Table **1**  Additional file 1: Table S1. Top 5 differentially expressed genes (up and down-regulated) in Suffolk compared to Belclare. The genes shown in these tables were found to be significant with a P < 0.05 and FC > 1.5. Table S2. Top 5 differentially expressed genes (up and down-regulated) in Suffolk compared to Fur. The genes shown in these tables were found to be significant with a P < 0.05 and FC > 1.5.Table S3. Top 5 differentially expressed genes (up and down-regulated) in Suffolk compared to Norwegian White Sheep (NWS). The genes shown in these tables were found to be significant with a P < 0.05 and FC > 1.5
Genes (6): CHGA EGR1 HOXD10 MEAK7 NOX5 SFTA2

Column: 12864_2021_8060_MOESM1_ESM.docx-1-Gene_function
Genes (6): CHRM2 DKK2 IFIT1 OAS1 SFRP2 SLC3A1

Column: 12864_2021_8060_MOESM1_ESM.docx-2-Gene_symbol
Genes (7): AMPH BRINP3 CACNA1S FOLR3 PCDH15 SFRP2 SLC3A1

Column: 12864_2021_8060_MOESM2_ESM.xlsx-Table_S5_DEGs_SuffolkvsBelclare-Gene_Name
Caption: Additional file 2: Table S4. Mapping information. Table S5. Differentially expressed genes (DEGs) in Suffolk compared to Belclare. Table S6. Differentially expressed genes (DEGs) in Suffolk compared to Fur. Table S7. Differentially expressed genes (DEGs) in Suffolk compared to Norwegian White Sheep (NWS)
Genes (17): ATG5 ATXN1 CHGA CLN5 EGR1 HOXD10 MAP4K3 MEAK7 MTHFD1L NOX5 PLA1A PLEKHF1 POSTN PROCR SCAND1 SFTA2 TMEM176A

Column: 12864_2021_8060_MOESM2_ESM.xlsx-Table_S7_DEGs_SuffolkvsNWS-Gene_Name
Genes (908): AASS ABCA3 ABCC1 ABCD3 ABHD13 ABHD3 ACOT4 ACP2 ACSL3 ACTA1 ACTA2 ACTC1 ACTG2 ACTN1 ADA ADAM11 ADAM28 ADAMTS1 ADAMTS15 ADCY8 ADD1 ADGRB2 ADGRF4 ADIPOR2 AGPAT3 AHSG AIFM3 AIG1 AKAP1 ALDH1A1 ALDH1A3 ALDH3B1 ALPL AMBRA1 AMIGO2 AMOTL2 AMPH ANGPT1 ANGPTL1 ANKRD23 ANKRD33B ANKS6 ANO9 ANXA13 ANXA3 AP1M2 AP3D1 AQP1 ARAF ARHGAP10 ARHGAP23 ARHGAP26 ARHGAP6 ARHGAP8 ARHGEF11 ARHGEF17 ARHGEF25 ARHGEF37 ARID3A ARL4D ARMC10 ARMCX1 ARMCX2 ARNT2 ARSD ARSI ART4 ASB2 ASB5 ATG4C ATL1 ATP1B1 ATP23 ATP2B1 ATP2B3 ATP2C1 ATP6V0D2 B3GALT2 B3GNT4 B3GNT8 BAD BCAR3 BCHE BCL11A BCL2L1 BCL7A BEND3 BGN BICD1 BICRA BMPER BNC2 BOC BPIFB1 BRCC3 BRF1 BRINP3 BSPRY C16orf95 C19orf84 C1QTNF3 C1orf198 C1orf210 C2CD2 C4A C7 CA11 CACNA1S CACNA2D1 CACNG7 CALD1 CAMK1G CAMSAP3 CAND2 CAP2 CARD10 CASKIN2 CASQ1 CAV1 CAVIN1 CBR4 CCAR2 CCDC136 CCDC171 CCDC25 CCSER2 CD14 CD1E CD274 CD44 CD8B CD99 CDC42EP3 CDC42EP4 CDCA7L CDH19 CDH3 CDKL5 CECR2 CERCAM CERS2 CERS6 CFL2 CFTR CGNL1 CHAF1B CHD1L CHN2 CHODL CHP2 CHPF CHRM2 CHST2 CIB2 CIDEB CLCN2 CLCN3 CLCN4 CLDN10 CLDN3 CLDN4 CLGN CLU CMPK2 CMTM3 CMTM5 CMTM8 CNN2 CNOT3 CNTN1 CNTNAP1 COL1A1 COL1A2 COL4A5 COL4A6 COL6A3 COLEC10 COPZ2 CORO1C COTL1 CP CPE CPSF1 CPXM2 CRACD CRB1 CREB3L3 CRISPLD2 CRKL CRMP1 CRTAP CSKMT CSPG5 CSRP1 CST3 CTNNB1 CTNS CUL4A CXCL11 CXCL14 CXCR4 CYB5B CYGB CYLD CYP2J2 DACT3 DCAF4 DCXR DDX24 DEAF1 DENND3 DGKB DGKH DHCR24 DHRS7 DIO2 DIPK1A DKK2 DLX5 DMD DNAJC11 DNAJC5 DNAJC6 DORIP1 DOT1L DPF2 DPT DSTN DTX2 DUSP10 DUSP2 DYNC1I1 DZIP1 EAF1 EBAG9 EBF1 ECE1 ECRG4 EDA EEF1A1 EEF1B2 EFHC2 EFNA5 EFS EGFL8 EHD2 EIF1B EIF3E EMB EMD EML6 ENHO ENOX1 EPB41L2 EPCAM EPHB2 EPSTI1 ERGIC1 ESR2 ESRP2 ETV5 EXOC2 EYA2 EYA4 EZR F11R F2R F2RL2 F5 FADS1 FADS2 FADS6 FAM110B FAM117A FAM170B FAM180B FAM193A FAM234A FARP1 FAT3 FBN1 FBN2 FBXO2 FERMT2 FEZ1 FEZ2 FGF18 FGFR1 FGFRL1 FGL2 FHL1 FIBIN FILIP1 FILIP1L FJX1 FKBP15 FKBP5 FLNA FLNC FLT3 FLVCR2 FNBP1 FNDC3B FNDC4 FOLR3 FOXC1 FST FUBP3 FUT4 FXYD1 FXYD4 FYN FZD5 FZD7 GABRP GALNT1 GALNT13 GALNT18 GALNT2 GANAB GARNL3 GATA5 GATA6 GCNT2 GCNT7 GDF10 GEM GEMIN2 GET1-SH3BGR GHR GJC1 GNG11 GNG2 GOLM1 GPN3 GPSM2 GPX7 GRAMD1B GREB1 GRIA1 GRK3 GRTP1 GSDME GTPBP2 GYG1 GYS2 HACD1 HBA2 HCFC2 HCN2 HDIP1 HGS HHAT HID1 HIPK2 HMCN2 HMGN1 HMOX2 HNRNPA1 HNRNPF HNRNPUL2 HOGA1 HOMER2 HOXA2 HPCA HSD17B12 HSPA1B HSPA6 HSPB6 HSPB8 HTT ICOSLG IDH1 IFIT1 IFT57 IGF2 IGFBP2 IKBKE IKBKG IL15RA IL17B IL17RA IL18R1 IL1A IL33 IL34 ILK INKA2 INSC INTS6L IRAG1 IRF2BPL ITGA11 ITGA7 ITGA8 ITGB1BP2 ITGBL1 ITIH5 ITM2C ITPK1 IVNS1ABP JAKMIP2 JAM2 JPH2 JPH4 KANK4 KANSL3 KARS1 KAT14 KCNH2 KCNIP4 KCNJ8 KCNK7 KCNMA1 KCNMB1 KCTD12 KCTD14 KHDC4 KIAA0319L KIAA0408 KIAA0930 KIAA1755 KIF1A KIT KLHDC8B KLHL23 KLHL4 KLHL41 KLHL5 KREMEN1 KRT18 KRT80 KSR2 LAG3 LAMA4 LATS2 LCP1 LDAF1 LEO1 LGALS1 LGI4 LIMS2 LINGO1 LLGL2 LMF2 LMOD1 LNX2 LPAR3 LPIN1 LRATD2 LRIG3 LRP2 LRRC17 LRRC41 LRRC43 LRRC4C LRRC8C LRRK2 LRRN3 LSAMP LSR LTBP4 LY6E LYNX1 LYPD3 MADD MAL MAN1B1 MAOA MAOB MAP1A MAP1B MAP7 MAP7D3 MAPK14 MASP1 MATK MATN2 MB21D2 MBP MCAM MCM10 MCOLN2 ME3 MED16 MEF2B MEIS2 MEOX1 MEOX2 METTL15 MFHAS1 MGLL MICALL1 MICALL2 MINAR1 MLIP MMP15 MMP7 MOCS3 MORC4 MPND MPRIP MPZL1 MRGPRF MROH5 MS4A7 MSRB3 MTHFD2 MUC16 MYADM MYCN MYH11 MYH9 MYL9 MYLK MYO7A MYOCD MYOM3 NAA40 NACAD NALF2 NAV3 NBEA NCAM1 NCKAP5L NCOR2 NDFIP2 NECTIN2 NECTIN3 NEDD9 NEFL NEURL2 NGF NGFR NGRN NIBAN1 NIF3L1 NMNAT2 NOL3 NOTCH4 NPC1 NR4A1 NRG1 NRIP2 NRP2 NTNG1 NTRK2 NXN OAF OCLN OGN OLFM2 OPA3 OS9 OSBP2 OTUB2 OTULINL OXCT1 OXTR P3H3 P4HA3 P4HTM PABPC1 PACSIN2 PAK5 PALLD PAPLN PAPPA PAX8 PCDH10 PCDH15 PCED1B PCOLCE2 PCP4 PDE3B PDE6D PDGFRL PDLIM2 PDLIM3 PDLIM4 PDLIM7 PDXK PDZK1 PDZRN4 PET117 PFAS PFKFB3 PGAP6 PGM2 PGM5 PGRMC1 PHLDB2 PHLDB3 PI16 PIEZO1 PIP4P2 PIP5KL1 PIWIL4 PKD1 PKIG PLA1A PLCB4 PLCD1 PLCG1 PLD1 PLEKHA4 PLEKHD1 PLEKHH2 PLEKHS1 PLIN4 PLN PLPP1 PLPP6 PLS1 PLTP PLXNA4 PLXNB1 PM20D1 PMP22 PMVK PNCK PNP POLE3 POLN POLR3A POLRMT POR PPFIA4 PPIL2 PPM1L PPP1R14D PPP1R3C PPP1R8 PPP2R2C PRELP PRG4 PRKACA PRKCD PRKD3 PRKRA PRPF4 PRR16 PRRT2 PRSS23 PRTFDC1 PRUNE2 PRXL2A PSMF1 PTGER2 PTGER3 PTGES2 PTGFR PTGIS PTGR1 PTGS2 PTN PTPDC1 PTPN1 PTPRZ1 PTS PTX3 PYGM QPCT RAB12 RAB4A RAB6B RAB8A RAC3 RALGPS2 RARG RASA4 RASD1 RASD2 RASL12 RBM19 RBM23 RBM25 RBPMS RBPMS2 RDH10 REEP1 REEP2 REEP3 REM1 REPS1 RET REXO1 RGN RGS3 RGS4 RGS6 RHOBTB2 RHOBTB3 RHOJ RNF122 RNF220 RORB ROS1 RPIA RPL12 RPL23 RPL6 RPS10 RSPO1 RSPO3 RTL5 RTL8C RTN2 RUNDC1 RYR3 S100B SAA1 SAMD10 SAMTOR SARDH SCAMP5 SCG3 SCGB2A1 SCHIP1 SCN5A SCUBE1 SCUBE2 SEC14L1 SEMA3F SEMA4D SEMA7A SERPINB6 SERPINB9 SERPINE1 SERPINF2 SERPING1 SERPINI1 SETD9 SFRP2 SGCA SGCB SGCE SGMS1 SGTB SH3BGRL SH3RF1 SHMT1 SHROOM3 SIGLEC1 SIPA1L2 SKI SLC11A2 SLC16A1 SLC16A13 SLC16A6 SLC16A7 SLC1A1 SLC24A3 SLC25A13 SLC25A25 SLC2A4 SLC31A1 SLC35F1 SLC37A2 SLC3A1 SLC40A1 SLC45A4 SLC7A5 SLC9A9 SLIT3 SLITRK6 SMARCA4 SMIM3 SMOC2 SMPD4 SMTN SNCAIP SNTB1 SNX7 SOCS2 SORBS1 SORBS3 SOX11 SOX13 SOX17 SPARC SPARCL1 SPATA9 SPDYC SPEG SPINT1 SPMIP4 SPOCK2 SPON1 SPTBN2 SPTBN4 SRPX SRSF1 SSPN SSUH2 ST14 STAC STAT5B STBD1 STEAP1 STIM2 STK39 STRA6 STRBP STUM STX3 STXBP1 STXBP2 SUPT5H SVOP SYMPK SYNC SYNM SYNPO2 TACC2 TAGLN TCEA2 TCEAL1 TCEAL4 TCFL5 TDRKH TEAD3 TECR TENM2 TES TFRC TGFB1I1 TGFB2 TGM3 THBS2 THBS3 THBS4 TIPE3 TLE1 TLN1 TLNRD1 TM6SF1 TM7SF2 TM9SF4 TMEM100 TMEM139 TMEM17 TMEM255A TMEM47 TMEM63C TMEM74 TNNI1 TNNT1 TNPO1 TP53I3 TPM1 TPM3 TRAF3IP2 TRAF5 TRAPPC12 TRERF1 TRIP6 TRMT10A TRPC3 TRPC4 TRPC6 TRPV2 TSPAN14 TSPAN18 TSPAN2 TSPOAP1 TTC7B TTLL12 TUBG2 TUBGCP3 TXNDC15 UBALD2 UBL7 UCHL1 UNC13B UPK3B VCF2 VCL VWA2 WDR20 WEE1 WIPF3 WNT2 WNT2B WNT5A WWP1 XPNPEP1 XYLB YWHAZ YY1AP1 ZBED1 ZBTB22 ZBTB7B ZDHHC2 ZDHHC5 ZFHX2 ZFPM2 ZNF143 ZNF277 ZNF341 ZNF384 ZNF385A ZNF385D ZNF48 ZNF687 ZNF804A ZNRF2 ZYX
